Paper: PMC8974043
Gene lists read by software from the paper's tables and supplementary files (Rummagene). Names were converted to human gene symbols, whatever the organism studied; row order is not kept.

Column: KBIE_13_2045838.nxml--I_D
Caption: Clinical data of controlsC1C2C3C4C5C6C7C8C9C10C11C12
Genes (8): C3, C12orf57, C7, C9, C2, C5, C4A, C6
